Source: Rummagene, which extracts columns of genes from supplementary tables. Genes are given as human symbols even where the study used another organism, and not in the table's order.

Genes (8): DENND2B, MMP11, SDCBP, CRYBG1, ST7, KLF6, ST13, CD82
Column: 41398_2019_596_MOESM2_ESM.xlsx-Contents-Contents
Caption: antibodies in dorsolateral PFC neurons extracted from postmortem brain samples in a cohort of **1**  Supplementary Tables

Genes (146): TNFRSF6B, TMEM132C, MAMSTR, C2orf81, MOV10L1, RNF144B, HPDL, HCRT, TRAF3IP2, ATP2A1, GBA1, MAML2, HMGB3, GSTM1, CPED1, AIFM2, CHST6, GINS2, ATF6, FLT3, CACNA1B, RAMP3, ISG15, ETNK2, TMEM154, SLC5A8, C8orf33, NFATC2IP, SPAG6, ARL9, OSBPL2, SRC, PDGFRB, LOXL4, QRFPR, SLC12A8, TOGARAM2, EGLN3, C10orf53, TNS3, MAST4, GEM, ARHGEF3, TRIM21, PTPRN, FGF18, IGSF3, CFAP53, C20orf96, TRIM47, BRSK2, UPK3A, FN1, METRNL, MC5R, SSTR3, SULF1, UVRAG, GLRA1, SPAG4, GP5, ACACB, TNNT2, IL17RD, CALCB, NRL, CA13, CLMP, NELFA, SFTPD, DUSP9, LINGO3, JMJD1C, RCSD1, SRPX, ALOX15B, TMEM64, CLXN, SLC19A3, ZNF578, TRPC3, ZNF480, CSTF2, DACH2, RABEP2, SLC9B1, TEKT1, ARHGAP31, CMIP, DYNLT5, AKR1C3, ESRRG, EHHADH, SLC27A3, PLK1, GPX3, HCRTR2, CLTA, UCP2, CXCL5, PLA2G1B, DLC1, ART3, CITED1, PPP2R5C, PAQR6, SHISA7, FKBP5, CALB1, GYPC, C17orf58, SYT5, CYB5R2, DAB2IP, CNGA3, OLFM1, BST1, GALM, CDK1, TRIM58, SPNS1, FGF13, MPDZ, LRP10, CILP2, DHRS4, LPL, PCDH8, MCC, TAFA3, ETV7, ETS1, CLUL1, CCR7, RPS6KA2, RBFOX1, TREX1, RNH1, ANKLE2, PODXL, FLVCR1, METTL24, MAD1L1, NKX1-2, IFI30, S1PR1
Column: 41398_2019_596_MOESM2_ESM.xlsx-ST4-Known_Genes_Coding
Caption: antibodies in dorsolateral PFC neurons extracted from postmortem brain samples in a cohort of **1**  Supplementary Tables

Genes (500): SRPK2, FAAP20, ETV1, SKI, RNPC3, HPS4, MDH1, EVL, DMRTA1, OSBPL8, CPEB4, ANKRD6, SYNDIG1L, PRDM11, KLF15, CDH9, RTN4, SLC24A2, ANK3, TMEM221, HDAC9, MRTFA, KMO, HPSE, TAF4, ISM1, TLCD2, ANKS1B, DNAJC10, FLRT3, TMEM200A, GPR156, FAM13A, FEM1A, PIM3, TMEM107, DPP7, SYTL2, NSD1, FAM184A, CHN1, RXFP1, ACACA, CTSZ, OSBPL9, R3HDM2, CDH8, SYT6, DLGAP1, OGT, ABR, UBE2K, BTBD3, LIPA, SPARCL1, PDE6B, ARHGAP26, CRBN, POU2F1, NCOA2, AKAP6, PLEKHA5, IFT172, LMO7, COL5A2, FOXP2, R3HDM1, ZFYVE16, DOCK4, PPFIA2, NHERF2, C1orf52, PIK3R1, TMEM232, NLRC5, GAD2, GPR39, LMO3, DLG2, RUFY3, ACKR3, SATB1, ARHGAP21, PDE4B, IL6ST, CHRND, ASPM, ARHGEF12, TRIM47, PDZRN4, C2CD2, IFIT1, TATDN2, RHBDL1, GLRA2, GNAO1, C12orf75, GPM6B, PPP2R2B, DGKQ, ENPP2, IGFBP5, CALCRL, GYPC, LIN28B, GOLPH3L, RBMS2, ZBTB38, NFYC, LRRC49, SYNJ2, DEPDC5, STX19, FGF8, MAP4, KDM5D, SYT1, PDZRN3, FHDC1, PARD3B, ANKRD17, SFTPD, GLI3, PAK6, AIFM2, VWCE, PROKR1, SMARCA2, SCARA3, SLAIN1, AAAS, KIF26A, KCNJ16, DMD, SLC17A6, PEX5L, DSG2, NRXN1, MAP2, TSPAN18, IGDCC4, MRPS17, EVI5, TMEM51, SCN2A, FSBP, RTN1, ASPNAT, NR2F6, INSYN2B, POU6F2, WDR7, VSIG10, MEF2C, ZFAND6, PTP4A3, PTGDS, JAKMIP2, KHDRBS2, TCF4, THNSL2, LPIN1, TRABD, CCDC80, ST7, NCALD, TBL1X, RAC3, CLK1, PABIR1, TRABD2A, GABRA2, KCTD4, ARHGAP22, ANKRD28, MYT1L, CCSAP, DPP10, TMEM64, ARPP21, HSBP1L1, FAM120C, GPR19, GDI2, XPO7, LAMA3, CRACR2A, TDO2, LRRC4C, PHACTR1, GPR52, NAP1L2, MAGI2, AGPAT4, EPC1, ARPP19, NRG3, MGAT4C, UBE2E3, RALYL, AKT1, PWWP3B, LAMA5, SYT17, CLASP2, CLCN3, GRIP1, KATNAL2, IPCEF1, IFIT3, RNF144A, KCTD16, CRB1, TIAM2, GABRG1, EPHA3, PWWP2A, CDH10, SIPA1L1, BTN3A1, CACNA1B, ARHGAP32, PDLIM2, NUP93, CSTF3, CFAP65, CAB39L, ADAMTS17, C8orf58, BTBD8, NFIA, ANKRD55, GASK1B, SNED1, NDST4, GPR180, TCIM, RGS4, NCOA7, RPL5, FOXN3, FOXP1, SCG2, SORBS2, CCDC181, DTNBP1, COL15A1, JMJD1C, CHRDL2, PTPRR, KIF26B, CTNNA2, CHD2, PDE1A, ELAVL4, SNRPN, OLFML2A, RAB27B, ST8SIA6, KLHL5, TMEM61, LPGAT1, ATP12A, NAPEPLD, GDF6, RABGAP1L, NOD1, VWC2L, IL1R1, AKR1C1, FAM149A, PPP1R3G, MSRA, BRINP3, KLHL4, SLC16A11, TRIM22, CACNB2, RABGGTB, TMCC1, KRT222, KCNMB2, TNFAIP2, CNTRL, SPRED2, DACH2, MGAT1, POLR2K, PLD4, DNAJB4, LIMD1, BTN3A2, LCA5, ZNF423, PSD3, RUNX1T1, GSTO1, IL1RAPL1, MRTFB, MYRIP, TAFA3, CHRM5, PCDHB14, C9orf50, LPCAT1, CFAP100, CARNMT1, SNX15, PLAU, FBXW7, HERPUD2, PAM, CXXC5, CHD9, TEK, CNTNAP4, ITPR2, NEUROD6, CALB1, ADGRL2, TPRN, MBNL1, MRPL28, SMIM18, MED6, PIK3CG, COL7A1, ADGRB3, KLHL13, AKAP7, DENND2D, NFE2L2, FGD4, SCN3A, ARRDC3, ROBO1, GRIK1, KIAA1217, VIRMA, ZMYND8, ZNF585B, JAG2, MCTP1, OXR1, TACR1, DZIP3, GABRB3, INPP5F, TAOK3, C1D, MESP2, DNAAF3, HAPLN1, ZNF608, PDE7B, NYAP2, BMP1, RELT, NACC2, TFEB, GARNL3, SEC24D, PXDC1, RFPL2, GJD4, NFATC4, FNDC9, DPP8, TNIP2, CTNND1, DAB2IP, CELF2, EGFL7, LRRTM4, DTNA, PBX1, MXD4, CNTN1, LTC4S, RNF145, CSRNP3, DLG1, IGF1, SPAG9, SEMA3A, RBFOX2, CHL1, CLDN25, CREM, SSPN, TNKS2, ANKRD65, ANK2, DGKB, UTRN, PCDH18, CTSK, METRNL, COL11A2, PCGF3, LARGE1, CNTN6, ADAP2, CDH18, MCAM, RAPGEF6, NDP, SVOP, ATP6V0A1, TMEM52, PAQR6, CCNB1IP1, OLFM3, ASIC3, PCDHB10, SOSTDC1, TESPA1, MEGF11, PON2, KDM6A, C2orf80, PDE4D, BTBD10, FNDC3A, MLIP, FABP7, TTC3, SYNE1, ACVR1B, FIGN, PLCH1, CLASP1, PPP2R5C, SMIM30, CD1D, SLC9A2, IRAG2, PHETA2, SYNPR, ARID4A, TNS3, P4HA3, PLCB2, TNRC6B, OMG, PPEF1, H4C3, RAPGEF2, RIMS2, ANO7, FILIP1, MFSD6, ABCD2, FBXO16, RBP1, SYBU, PRKACB, GABRA1, PHLDB2, SLC8A1, GAREM2, PHACTR3, ZNF385B, RCAN2, PLA2G4A, GOLGA8A, RBM24, PARP12, RAB3IP, PID1, LGI1, SGCD, ITGB5, TMEM108, CLN8, ECE1, LRRN3, UBE2V1, RIT2, CDK14, DNAJC12, SYT4, CENPC, RAB3GAP1, MTUS1, B3GALT2, GPR22, GPM6A, KIF13A, NSMCE3, DGKE, EPS15, UPRT, SOX5, SAMD13, CTXN3, IQCJ-SCHIP1, OR2L13, FBLN7, USP28
Column: 41398_2019_596_MOESM2_ESM.xlsx-ST5-Known_Genes_Coding
Caption: antibodies in dorsolateral PFC neurons extracted from postmortem brain samples in a cohort of **1**  Supplementary Tables

Genes (292): RXRB, NCALD, NAPEPLD, CDH10, LRRC49, NLRC5, CFAP65, TRABD, BTN3A1, DTNA, RAB3IP, HDAC9, FAM110B, TCF12, SYT4, KCTD11, SLC16A11, PPAT, PARP12, SCARF2, DLGAP1, KLF15, HPSE, FRMD3, PLD4, LPIN1, IFT172, NFKB2, GYPC, LGI1, RBFOX2, FAM120C, RNF144A, C1orf52, FOXK2, NAA38, MDH1, LRRC14, ITGB5, XPO7, CFAP44, PLCB2, SNRPN, BLM, C8orf58, GRHL1, HYCC2, ASIC3, ENPP2, ADAP2, SAMD13, CSRNP3, NRG1, NFATC4, FBXO16, FGD4, CDH9, MAP2K4, MCTP1, MAPK6, RAPGEF6, CRB1, DOCK10, MAGI1, OMG, PPFIA2, TRABD2A, EPS15, FAM13A, LPCAT1, ADAMTSL3, MED6, IRAG2, SYBU, TDO2, IPCEF1, ZNF608, PEX5L, TNKS, PPP2R2B, TLN2, EPC1, LRRC4C, C17orf67, GPR156, FSBP, SIK1, TMEM232, ST7, ANKRD17, GPR22, GLI3, HSBP1L1, CDK14, MSRA, TMEM221, UBE2E3, CUL9, PYCARD, FAAP20, DENND2D, PAQR6, ABCA4, NPLOC4, TCF4, PARD3B, VWCE, ARHGEF12, CLASP2, SPATA6L, GARNL3, SVOP, CALB1, FBXW7, GATB, RIMS2, ADAMTS17, PAM, C2CD2, MRPL28, CNTNAP4, SPHK1, CENPC, SCN2A, GPCPD1, GOLPH3L, VWC2L, CRACR2A, MEF2C, PIM3, CLASP1, AKAP6, MGAT1, KIF13A, DNAJC10, KCNN4, ADGRL2, FGF8, AKAP13, PLEKHA5, MBNL1, CAPS2, OLFM3, ANO7, ANKRD11, ZFAND6, SNED1, MXD4, C1orf167, TNFAIP2, ZNF385B, AAAS, GOLGA8B, PLAU, SYTL2, LEPR, MTUS1, UPRT, FBRSL1, HPS4, ANKS1B, CCDC181, ANK2, ATP6V0A1, PDE1A, CHL1, MYT1L, SATB1, MYRIP, NEK11, FIGN, ZNF713, PSD3, JMJD1C, LRRN3, RBPMS, PDZRN3, ECE1, DOCK4, CCDC80, NRXN1, TPRG1, NUP93, CHRDL2, AKT1, ZFYVE16, CPEB4, PRSS27, ROBO2, FOXP2, MLIP, SOX5, USP38, ZBTB38, PWWP2A, PRDM11, PDLIM2, DPP7, SYNE1, NRG3, UBE2V1, GABRA2, C12orf75, VSIG10, RXFP1, BCL11A, PKP3, SORBS2, GLI4, SYT6, POU2F1, KCNMB2, MAGI2, CCNB1IP1, TENM2, PIK3R1, GNAS, NOD1, ELAVL4, LAMA3, RBM24, ELMO1, DPYS, USP28, SASH1, EVL, LARGE1, TESPA1, RELT, ANKRD28, ARPP19, PACS2, KMO, RTN1, SLF1, RGS4, POLR2K, PCGF3, TMEM52, CDH18, PBX1, MCAM, SPRED2, CTSZ, NDP, TNRC6B, ANKRD55, TNIP2, TRIM22, CHN1, CHD9, DNAJC12, ITPR2, TTC3, BAZ2B, EGFL7, KLHL5, SYT1, FLRT3, C1D, SSPN, UBE2K, PRB2, DHRSX, PON2, ROBO1, CRBN, MAP2, RPL5, SGCD, INSYN2B, ARHGAP21, RHBDL1, PTPRR, DAB2IP, CREM, ETV1, NDST4, CALCRL, CTSK, ARPP21, RBMS2, TNS3, BTBD10, LMO7, SYNPR, CLK1, DLG2, ARRDC3, CNTN6, PDE4B, LIPA
Column: 41398_2019_596_MOESM2_ESM.xlsx-ST5-Known_Genes_non-coding
Caption: antibodies in dorsolateral PFC neurons extracted from postmortem brain samples in a cohort of **1**  Supplementary Tables

Genes (649): NODAL, PTH2R, NFATC4, SDC2, LHCGR, CRHR1, HSP90AA1, NRG4, PLXNB2, RARA, SEMA4A, ERAP2, SSTR5, CTF1, FOS, INHBA, HLA-G, CCL25, BID, AGTR1, CMTM7, LGR6, TOR2A, HLA-DPA1, PTGER1, TNFRSF6B, SDC4, SEMA5A, SST, ANGPT1, CHUK, FLT3, IFNGR2, HCST, IL17RB, IL5, LCP2, GDF6, CTSL, NUDT6, IL6R, GRP, AP3B1, LHB, NR1H3, PENK, HDGF, MIF, C5AR2, TNFRSF10A, NR4A1, CCL27, RFXAP, IL13RA1, NPY, SEMA5B, PYY, EREG, RXFP1, RABEP1, BRAF, PGR, AREG, TNFRSF18, NR6A1, RAC1, PSMD6, HLA-DMA, PSPN, NPPA, SEMA3E, OPRL1, NTF3, CXCL2, FYN, TNFSF13B, MLNR, BMPR1A, SSTR1, CXCR4, CRHR2, IL10RB, JAG1, RARG, PTPN6, HLA-DPB1, PIK3R3, NR3C1, TSHR, IL5RA, SEMA3F, RETN, SLIT2, MAPK3, TNFRSF1A, CANX, TUBB3, RAET1L, TACR1, THRA, TGFB2, GHRHR, C3, IL17RD, GPI, ACVR2A, PIK3R1, INHBE, INHA, PTGDS, FGF13, PTK2B, SHC3, PTHLH, CHGB, PRLHR, NR4A3, FGF9, PTGER3, RASGRP3, LTBP4, HSPA1L, FGF8, NMB, SCGB3A1, SEMA7A, BMP8B, SEMA4C, ANGPTL5, TYROBP, ADRB1, CX3CL1, PAK3, PSMC3, NRG1, VDR, CXCL1, CDNF, SHC2, CRH, HGF, SECTM1, CLEC11A, CD1D, CLCF1, TEK, LTBP3, IFI30, CDC42, ITK, BMP1, PLAUR, ARAF, HLA-C, CAT, TNFRSF14, ACVR2B, FGF12, PRKCQ, GNRH2, TNFRSF4, MTNR1A, HSPA6, GDF1, PTGER4, PDIA3, PLXNC1, VIP, HNF4G, TNFRSF13C, NR1D2, VAV2, PPP3CC, RHOA, LEPR, CXCL12, ICAM1, ULBP1, UCN, TNFRSF12A, ECPAS, BDNF, IL12RB2, CALR, LTB, FLT1, SSTR2, NFATC2, PDIA2, IKBKB, ADM, ACVR1C, SEMA6A, TXLNA, SEMA4F, NGFR, SEMA6C, CDK4, CR2, BMPR1B, OPRK1, ICAM2, RFX5, PDGFA, MC4R, IL15, HSPA5, NGF, TNFSF12, MDK, OSGIN1, VIPR1, IL17RC, RLN2, VAV3, FLT3LG, IL10RA, PSMD3, MTNR1B, HRAS, PAK2, IFNLR1, PLAU, CXCL5, NCK1, PPP3R1, NFAT5, ROBO2, CTSB, MAP2K2, SBDS, HBEGF, ULBP2, IL4R, TGFBR3, GHR, NR1D1, HDGFL3, LRSAM1, NFYA, TGFA, PSME3, TGFB1, IL15RA, TNFRSF21, LTBP2, NR5A2, CD40, SEMA3C, THPO, BMP7, CBL, IL1R1, NR1I2, ADIPOR2, B2M, EDNRB, CRLF3, BMP6, PSMC6, OGFR, EGFR, CD320, FGF14, ADRB2, HSPA8, PDGFRB, PAK6, CCK, KL, ADA2, SEMA4B, APLN, IL12A, GLP2R, PPARG, PDGFRA, CD74, THBS1, SEMA4G, FGF20, AIMP1, IL11, EDN1, CNTFR, PSMD2, IKBKG, NDP, ITGB2, ANGPTL6, GRB2, PSME1, IFNAR2, IL36R, PSMD4, POMC, TYMP, ROBO3, FGFR3, TAP2, CHGA, MR1, NFYB, PRLR, HSPA1A, NFATC3, PLXNA3, NCK2, HLA-DMB, TNFRSF9, MICB, FAS, PTGER2, ESRRA, S1PR1, SDC3, MC1R, FGF1, PTH2, ANGPTL4, IGF1, IL27RA, GREM2, CRIM1, CCN1, AKT3, CALCA, MAP3K8, MCHR2, CMTM3, NFKBIB, CKLF, CMTM2, OPRM1, STC1, CSF1R, SEMA4D, KRAS, PSMC1, BMP2, MYDGF, GDF7, CXCL14, ANGPTL2, DKK1, RAF1, SDC1, FAM3C, CMTM6, NMBR, NR3C2, PIK3R2, ESRRB, TGFB3, PAK5, UBR1, INHBB, PDK1, LTB4R, GDF9, HLA-DQB1, BRD8, PLXNA2, PGRMC2, ACVR1B, PTGFR, NRP2, PSMD11, HLA-E, PLCG2, IL6ST, VEGFB, EPOR, SORT1, GHSR, CALCB, ESR2, NR0B1, PTH1R, IL17RA, CD8A, CALCRL, AGT, GALR3, EDNRA, FGFR1, KDR, ADCYAP1R1, HLA-DOA, BMP8A, RORA, NENF, TAC1, GALR2, CSF1, MAPK1, VEGFC, CSPG5, GDF5, LGMN, HLA-F, PSMC4, PSMD5, IL20RA, RFXANK, OSM, PLXNB1, SYK, PSMD8, TNFSF13, NRG3, VEGFA, NPR3, AVPR1A, PRKCA, HTR3B, FGF18, FGFR2, OXTR, CBLB, RAET1G, GIPR, LGR4, PLXNB3, VGF, MANF, S100A6, PIK3CD, CCN2, BMP3, SEMA3A, NFYC, NFATC1, BMPR2, PSME2, CHP1, ROBO1, PSMD1, KITLG, IFNAR1, GSK3B, ESR1, MPL, CD70, FGF22, TAPBPL, PIK3CG, FGF10, TEC, AVP, SHC1, SCG2, INSR, OPRD1, CCL3L1, SLIT1, CD81, NR2F1, PDGFRL, NFKBIA, BTC, HSPA2, CALCR, IGF1R, ACVRL1, PROK2, GMFB, PTPN11, TGFBR1, NAMPT, NR2F2, AKT1, SEMA3B, CXCL16, GAL, PRKCB, LTB4R2, GRN, CHP2, THRB, VIPR2, HLA-B, PSMD14, RXFP3, NR1H2, CCR10, HSP90AB1, NFKBIE, GLP1R, PIK3CB, PLXND1, OSMR, MET, SOS2, TNFRSF10B, GDNF, CX3CR1, NRP1, IL17D, RXRA, NR4A2, PTGDR, TAPBP, LYN, PGF, CXCL6, PF4V1, PNOC, CCL28, FCGRT, GPR17, TRH, ADM2, ACKR3, RAC3, MALT1, LGR5, IFITM1, PSMB8, NRAS, PIK3CA, NFKB1, PSMD13, GPER1, SHC4, AVPR1B, IL34, FLT4, GMFG, CASP3, GDF11, CGB7, S1PR2, PSMC5, RORB, TNFRSF11B, SH3BP2, GREM1, SOS1, PDCD1, PDGFC, INPP5D, TNC, HLA-DRB1, CCL2, NPR1, LTBP1, PLXNA4, SEMA3D, PPARA, PSMC2, PPARD, ADIPOR1, TGFBR2, FGF2, TAP1, RXRB, UTS2B, PDGFD, ADRM1, MCHR1, NR2F6, TNFRSF19, IL13, NR2C1, NRG2, STC2, PPP3CA, PTN, PSMD10, TNFRSF11A, MAP2K1, RXRG, NPPC, FGF11, FGF5, SEMA6D, FGFRL1, RELA, TRHR, IL7, TSLP, LIFR, TNFRSF10D, TRPC4AP, HFE, CARD11, CIITA, MIA, CMTM4, FGFR4, AR, EDN3, CMTM8, CREB1, NR2C2, HSPA4, RABEP2, BCL10, ARTN, GDF10, TNFSF9, CMTM5, BMP4, CORT, CCR7, CD247, PAK4, NR2E1, RARB, PDYN, SLURP1, AGRP, AKT2, FGF21, PDGFB, CRLF1, IFNGR1, IL18R1, IGF2R, ULBP3, HLA-A, RELB, VAV1, PLCG1, IL1RAP, GDF15, PSMD7, PAK1, RASGRP1, TNFSF11, JAG2, IL13RA2, PPP3CB, PRKCG, RLN1, IL12B, LIF, HSPA1B, ESRRG, JUN, CD72, UBXN1, IL12RB1, ERAP1, ACKR2, CXCL3, CERS1, SCTR
Column: 41398_2019_596_MOESM2_ESM.xlsx-ST6-background
Caption: antibodies in dorsolateral PFC neurons extracted from postmortem brain samples in a cohort of **1**  Supplementary Tables

Genes (11): RABEP2, ESRRG, CXCL5, FGF13, IFI30, CALCB, FGF18, S1PR1, IL17RD, FLT3, PDGFRB
Column: 41398_2019_596_MOESM2_ESM.xlsx-ST6-SZ14_DOWN
Caption: antibodies in dorsolateral PFC neurons extracted from postmortem brain samples in a cohort of **1**  Supplementary Tables

Genes (13): CCR7, CXCL5, CALCB, FLT3, FGF13, TNFRSF6B, IL17RD, S1PR1, FGF18, ESRRG, PDGFRB, RABEP2, IFI30
Column: 41398_2019_596_MOESM2_ESM.xlsx-ST6-SZ14
Caption: antibodies in dorsolateral PFC neurons extracted from postmortem brain samples in a cohort of **1**  Supplementary Tables

Genes (13): RAC3, IL1R1, AKT1, PTGDS, JAG2, NFATC4, NR2F6, GDF6, INHA, PLAU, FGF8, CD1D, BMP1
Column: 41398_2019_596_MOESM2_ESM.xlsx-ST6-SZ2_DOWN
Caption: antibodies in dorsolateral PFC neurons extracted from postmortem brain samples in a cohort of **1**  Supplementary Tables

Genes (30): RAC3, CALCRL, SEMA3A, JAG2, ACKR3, IL6ST, BMP1, PIK3CG, NFYC, AKT1, PTGDS, GDF6, ACVR1B, RXFP1, TEK, CD1D, IGF1, SCG2, NFATC4, ROBO1, NR2F6, NDP, TACR1, PLAU, IL1R1, PIK3R1, FGF8, INHA, PAK6, NRG3
Column: 41398_2019_596_MOESM2_ESM.xlsx-ST6-SZ2
Caption: antibodies in dorsolateral PFC neurons extracted from postmortem brain samples in a cohort of **1**  Supplementary Tables

Genes (17): TACR1, ROBO1, RXFP1, NRG3, ACKR3, CALCRL, PIK3CG, IGF1, NDP, PAK6, IL6ST, SCG2, SEMA3A, NFYC, TEK, ACVR1B, PIK3R1
Column: 41398_2019_596_MOESM2_ESM.xlsx-ST6-SZ2_UP
Caption: antibodies in dorsolateral PFC neurons extracted from postmortem brain samples in a cohort of **1**  Supplementary Tables

Genes (28): NFATC2IP, FGF13, ACACB, NELFA, MAD1L1, GBA1, SPNS1, TREX1, UCP2, MAST4, PDGFRB, ETS1, PTPRN, CMIP, RABEP2, PAQR6, CACNA1B, ATP2A1, FN1, EHHADH, CILP2, CDK1, RPS6KA2, TRIM58, CHST6, GPX3, OLFM1, MAML2
Column: 41398_2019_596_MOESM2_ESM.xlsx-ST10a-Protein-coding_genes
Caption: antibodies in dorsolateral PFC neurons extracted from postmortem brain samples in a cohort of **1**  Supplementary Tables

Genes (136): FGF8, GPM6B, SOX5, MTUS1, TMEM61, PBX1, PPP2R2B, CHN1, NCOA2, COL15A1, COL11A2, SORBS2, LPIN1, GLI3, DMD, NSD1, DZIP3, LPCAT1, TIAM2, CACNA1B, SPARCL1, FABP7, TSPAN18, SMARCA2, SLC8A1, HDAC9, SYT1, TLCD2, MAP2, RTN1, SYNJ2, KCTD4, NR2F6, H4C3, AKT1, VIRMA, SYTL2, XPO7, DLGAP1, ECE1, CDH18, ANK3, NCALD, ARPP21, ARHGAP32, FAAP20, SIPA1L1, OMG, C9orf50, CLCN3, EPC1, PTGDS, GABRB3, ATP6V0A1, TACR1, SNX15, OXR1, RGS4, DLG1, RCAN2, ARHGEF12, UBE2V1, FNDC9, ACACA, CDH9, TCF4, CDH10, CACNB2, NLRC5, BTN3A1, DGKB, PPP1R3G, DLG2, DTNBP1, ANKS1B, ASPNAT, ANKRD6, BMP1, GPR52, RIMS2, FAM149A, ITPR2, TNFAIP2, KIF26A, PRKACB, CTNND1, PLA2G4A, SPAG9, PHETA2, LGI1, ACVR1B, PWWP3B, BTN3A2, EGFL7, FEM1A, ISM1, MDH1, SKI, PAQR6, KIF26B, CTNNA2, GNAO1, INPP5F, PLCB2, GABRA1, SEMA3A, LAMA5, IGF1, CAB39L, LIMD1, ZFYVE16, SRPK2, NCOA7, RXFP1, CDH8, ADGRL2, TMEM52, PIK3CG, CHRM5, UTRN, MAP4, RNF144A, AKAP6, NSMCE3, PIK3R1, PTP4A3, SYNE1, SCN2A, PSD3, RPL5, BRINP3, IFIT1, RBP1, SNRPN, NAP1L2, NRXN1
Column: 41398_2019_596_MOESM2_ESM.xlsx-ST10b-Protein-coding_genes
Caption: antibodies in dorsolateral PFC neurons extracted from postmortem brain samples in a cohort of **1**  Supplementary Tables

Genes (61): RIMS2, CDH9, AKT1, PYCARD, PLCB2, ATP6V0A1, XPO7, TMEM52, SCARF2, SORBS2, AKAP6, ECE1, TENM2, LPIN1, PSD3, DLGAP1, FOXK2, SNRPN, MTUS1, RXRB, SYT1, ARPP21, DLG2, OMG, LGI1, GLI3, BTN3A1, MDH1, HDAC9, SOX5, RTN1, PAQR6, SYTL2, SYNE1, ZFYVE16, LPCAT1, PIK3R1, NRXN1, NCALD, RXFP1, PPP2R2B, PBX1, CHN1, RPL5, TCF4, RGS4, ANKS1B, CDH18, SCN2A, EPC1, NLRC5, ARHGEF12, ITPR2, TNFAIP2, ADGRL2, EGFL7, UBE2V1, FAAP20, RNF144A, FGF8, CDH10
Column: 41398_2019_596_MOESM2_ESM.xlsx-ST10b-Noncoding_genes
Caption: antibodies in dorsolateral PFC neurons extracted from postmortem brain samples in a cohort of **1**  Supplementary Tables

Genes (15): GSTM1, DUS2, CILP2, GLDC, CLTA, FLVCR1, CITED1, AKR1C3, ADIRF, ANKLE2, DPEP2, TNNT2, SLC27A3, FN1, ATF6
Column: 41398_2019_596_MOESM2_ESM.xlsx-ST12a-Gene
Caption: antibodies in dorsolateral PFC neurons extracted from postmortem brain samples in a cohort of **1**  Supplementary Tables

Genes (17): CPED1, LPL, TRPC3, RBFOX1, ISG15, C8orf33, FGF13, PODXL, ESAM, CALCB, FKBP5, MAD1L1, TSPAN18, S1PR1, CLMP, METTL15, NELFA
Column: 41398_2019_596_MOESM2_ESM.xlsx-ST12b-Gene
Caption: antibodies in dorsolateral PFC neurons extracted from postmortem brain samples in a cohort of **1**  Supplementary Tables

Genes (87): RCAN2, C1D, BTN3A1, MRTFA, MRTFB, FOXP2, TCF4, GABRA1, ARHGAP21, PLEKHA5, BTN3A2, RAPGEF6, IRAG2, ADAMTSL3, CTNNA1, FABP7, PPP2R2B, IL6ST, MYT1L, NRXN1, VWC2L, KMO, PIK3R1, PLA2G4A, CTNND1, MAP2, NEUROD6, MEF2C, RNPC3, NRG3, CACNB2, PLPP6, SRPK2, SVOP, RTN4, PID1, GPR22, H4C3, PDE4B, POU2F1, ROBO2, CLCN3, R3HDM2, KIF13A, CRB1, UPRT, HDAC9, GABRB3, FAM13A, MSRA, DNAJB4, LPGAT1, SNRPN, LRRC28, AKR1C1, FOXP1, GPM6A, ARRDC3, MED6, RXFP1, DTNBP1, MAGI1, MBNL1, NSMCE3, DMD, TNRC6B, CNTRL, PDE6D, HAPLN1, ITPR2, ANK3, PAK6, RGS4, SNX15, SOX5, MAGI2, DGKE, SYT1, NDUFB3, DPP10, SORBS2, CAB39L, SCG2, CHL1, PAM, DLG2, RIT2
Column: 41398_2019_596_MOESM2_ESM.xlsx-ST12c-Gene
Caption: antibodies in dorsolateral PFC neurons extracted from postmortem brain samples in a cohort of **1**  Supplementary Tables

Genes (22): CXXC5, PLCB2, FBLN7, MEGF11, TSPAN18, ENKD1, IGDCC4, GLI3, C16orf86, MAGI1, RBPMS, IL1R1, LPCAT1, SCARF2, PON2, PHETA2, INHA, AAAS, KIF26A, PROKR1, CRIP1, AKT1
Column: 41398_2019_596_MOESM2_ESM.xlsx-ST12d-Gene
Caption: antibodies in dorsolateral PFC neurons extracted from postmortem brain samples in a cohort of **1**  Supplementary Tables

Paper: PMC6797775
